Paper: PMC4006912
Gene lists read by software from the paper's tables and supplementary files (Rummagene). Names were converted to human gene symbols, whatever the organism studied; row order is not kept.

Column: pone.0094623.s003.xlsx-Gutierrez-Gil_B_Table_S3-Unnamed_2
Caption: total of 406 genes (positional candidate genes) were found in these six core regions (**Table S3**)  List of all genes from the orthologous bovine genome regions corresponding to the six convergence candidate regions (CCR) for dairy selection sweeps identified in this study, extracted using the Biomart tool (http://www.biomart.org/).(XLSX)  Click here for additional data file
Genes (6): CCR5, CCR6, CCR3, CCR1, CCR4, CCR2

Column: pone.0094623.s003.xlsx-Gutierrez-Gil_B_Table_S3-Unnamed_5
Genes (138): TP53I11, PHF20, BPIFB4, OGA, ADA2, WNT8B, WNK1, LARGE2, SPO11, HPGDS, CACNA1I, DDX11, HCK, PKD2L1, SLIT2, PMEPA1, LLPH, LBX1, NOL4L, ZNF831, PRDM11, NRIP2, KAZALD1, SIRPB2, C20orf96, CCSER1, TSPAN18, LRTM2, MAPRE1, MYH7B, POLL, PIGU, SH3BP1, BTRC, KCNIP2, BPIFB1, CASS4, PAX2, MTCL2, SEC31B, RAD21L1, TULP3, CBFA2T2, MROH8, TIGD2, CNBD2, MAPK8IP1, RBM12, MGAT3, CACNA1C, PLA2G6, SPAG4, RTF2, BCL2L13, PPRC1, XPNPEP3, TSPAN9, DEFB129, NPTXR, CRY2, MMP24, TPX2, FOXM1, WBP1L, C20orf173, SRC, STX16, TP53INP2, PACRGL, DNMBP, GRAP2, ACTL10, ERC1, GALR3, MEPE, CEP250, TRPC4AP, SACK1C, KDELR3, MRTFA, IQSEC3, SACK1F, ASXL1, GPRIN3, RSPO4, NFKB2, DCP1B, APCDD1L, TGIF2, CNNM2, SDCBP2, SUFU, GRID2, TNRC6B, EDN3, SNPH, BPIFB3, CACNA2D4, ABCC2, NELFCD, GCNT7, PITX3, C20orf144, PHF21A, TMEM74B, PLAGL2, ANKRD60, FAM184B, RAB22A, CTSZ, RBM39, CPN1, LDB1, ITFG2, HMGA2, MSRB3, RBM38, ARMH3, CECR2, IL17RA, MIEF1, MICALL1, PCGF6, COX4I2, KIF3B, CCM2L, ZBP1, C22orf23, EPB41L1, ENTPD7, FAM227A, DUSP15, NECAB3, CUTC, LZTS2, NCOA6, SLC6A12, BPIFB6

Column: pone.0094623.s003.xlsx-Gutierrez-Gil_B_Table_S3-Unnamed_6
Genes (353): B4GALNT3, PPM1K, BPIFB2, DNAL4, CHUK, CNNM2, E2F1, AURKA, NCOA6, MANBAL, DUSP15, CSTF1, CECR2, WNT8B, CPNE1, ANKRD54, ALX4, POLL, ATOH1, MSRB3, TULP3, BCL2L13, PKD2L1, WBP1L, RBL1, CYP17A1, NECAB3, SNCA, MIMS2, RBM38, ATF4, SGSM3, JOSD1, ACTR1A, ARL3, BID, PHF20, CNBD2, EDEM2, LGALS1, CBX6, KIF3B, CBX7, TMEM74B, EIF6, GPRIN3, MICALL1, RPS19BP1, FKBP1A, CTCFL, GRIP1, SPAG4, SACK1F, DNMBP, APOBEC3A, CTSZ, FAM184B, BPIFA1, WASHC1, CACNA1I, DEFB124, INA, SRXN1, SUFU, SPP1, RAD21L1, PAX2, GRAP2, PEX26, SRC, ATP5F1E, KCNIP2, RALY, PPRC1, LZTS2, SLC6A12, NSFL1C, GNAS, SAMHD1, MRTFA, SYNGR1, SPO11, HDHD5, FAM13A, NPTXR, ERLIN1, STX16, FAM110A, HMGA2, TGIF2, RAE1, GCNT7, ERGIC3, ELOVL3, TMBIM4, DEFB119, SNPH, KAZALD1, NKX2-3, SLIT2, PKD2, MYLK2, PRELID3B, TP53I11, SNTA1, IL17RA, NDUFB8, MAPRE1, NINJ2, MED28, RTF2, FOXM1, KDELR3, PIGY, COMMD7, SUN5, GHRH, PROCR, C20orf173, MEPE, PHF21A, ACTR1B, MROH8, CCM2L, MRPL43, TFAP2C, DYNLRB1, TAB1, SLF2, EPB41L1, CSNK1D, DLGAP4, CHMP4B, CHST1, ASIP, SLC16A8, NFS1, TRIOBP, GCAT, SLC25A17, ADIPOR2, PMEPA1, WIF1, TOMM22, MGAT3, HELB, MTCL2, ABCG2, FGF8, HERC6, LARGE2, HERC5, POLR2F, FBXL14, BPIFB3, ANKRD60, SIRPB2, KCNIP4, CPN1, TTLL9, TLDC2, SFXN2, NDRG3, CBY1, TNRC6B, BPIFA3, ADSL, NRIP2, LEMD3, GGA1, HPS6, MICAL3, EDN3, LCORL, RBCK1, CCSER1, ABCC2, ROMO1, TP53INP2, MMP24, SCAND1, IBSP, SLC35C1, HERC3, GOT1, ST13, WNT5B, TBC1D20, CSNK2A1, BPIFB4, PYURF, SLA2, PITX3, BPIFB1, LAP3, RBM12, LBX1, GTPBP1, CEP250, NAP1L5, SLC25A28, GSS, RBM39, IRAK3, UQCC1, BMP7, SLC52A3, CACNA1C, FOXS1, SOX10, BAIAP2L2, SEMA4G, XKR7, COX15, TIGD2, PXMP4, HIF1AN, DDX17, FAU, ZBP1, NRSN2, LDB1, MMRN1, TRIM8, PEX16, PIGU, SLC68A1, ENTPD7, PDXP, MYL9, CCDC77, ASXL1, ZCCHC3, TUBA8, HPGDS, PSMF1, TCF15, ID1, CUTC, PLA2G6, TM9SF4, COX4I2, PRDM11, APOBEC3B, RPL3, BTRC, CBFA2T2, ITFG2, ACSS2, TMEM184B, GBF1, PLAGL2, AHCY, TLX1, MAPK8IP1, H1-0, RHNO1, SLC6A13, TRPC4AP, RSPO4, HM13, SCD, FBXW4, ADA2, GALR3, TEAD4, SEC31B, PDRG1, SACK1C, ACTL10, XPNPEP3, MAFF, FAM227A, FKBP4, POFUT1, DDX11, SYT13, GDF5, SUN2, DPCD, DNAJB7, WNK1, NCAPG, NOLC1, ENTHD1, ATP6V1E1, CWF19L1, DMC1, TSPAN11, DCAF16, MCHR1, MIEF1, CSNK1E, TPX2, KDM5A, ANGPT4, GGT7, REM1, RAD52, DNMT3B, TAF5, NFKB2, ITCH, PDGFB, LGALS2, CDK5RAP1, TSPAN18, BPIFB6, LRTM2, MAP1LC3A, SDCBP2, SMARCAD1, IQSEC3, LLPH, DCP1B, GRID2, EIF3L, AS3MT, SFXN3, AAR2, CD82, NT5C2, MC3R, TUBB1, CACNA2D4, TSPAN9, NOL12, RPN2, EXT2, NPEPL1, BCL2L1, ZNF341, VAPB, PCGF6, PACRGL, RAB22A, CDC42EP1, PCK1, PICK1, APCDD1L, CASS4, EIF2S2, DEFB123, OGA, SH3BP1, NPM3, CAND1, TRIB3, MYH7B, HCK, DSN1, FAM209B, ERC1
